Paper: PMC3268355
Gene lists read by software from the paper's tables and supplementary files (Rummagene). Names were converted to human gene symbols, whatever the organism studied; row order is not kept.

Column: main.nxml--Name
Caption: U Expand HiFi Taq DNA polymerase, 0.4 μM primers in 50 mM KCL (see **Table 1**)  Primer Sequences used for RT-PCR to assess gene expression of markers of retinal progenitors and mature retinal neurons by hMSC and non-pigmented CE cellsCRALBPCHX10GAPDHMERTKMITF-ANOTCH1NRLPAX6RhodopsinRPE65SHHS-OpsinSOX2ZO-1
Genes (12): GAPDH MERTK MITF NOTCH1 NRL PAX6 RLBP1 RPE65 SHH SOX2 TJP1 VSX2
